Paper: PMC11665444
Source: Rummagene, which extracts columns of genes from supplementary tables. Genes are given as human symbols even where the study used another organism, and not in the table's order.

Column: Beilstein_J_Org_Chem-20-3263-s001.pdf-2-Unnamed_1
Genes (10): ATP5PF, C3, C4A, C5, C6, C7, F2, F7, NUCLEOLIN, PLAC8

Column: Beilstein_J_Org_Chem-20-3263-s001.pdf-2-Unnamed_3
Genes (10): BBS9, C2, C3, C5, C6, C7, C9, PLAC8, SUPT20H, TBL1XR1

Column: Beilstein_J_Org_Chem-20-3263-s001.pdf-5-Compounds
Genes (6): ATP5PF, F10, F12, F3, F5, F8
